Source: Rummagene, which extracts columns of genes from supplementary tables. Genes are given as human symbols even where the study used another organism, and not in the table's order.

Genes (8): CDKN1A, TGFB1, TBP, TP53, GAPDH, FN1, CDKN2A, ACTA2
Column: ijsc-18-2-158.nxml-Table_1-Gene_name

Paper: PMC12122246
